Paper: PMC8631988
Source: Rummagene, which extracts columns of genes from supplementary tables. Genes are given as human symbols even where the study used another organism, and not in the table's order.

Column: ptt-11-133.nxml--Unnamed_0
Caption: regulators associated with transmembrane receptors were ranked by absolute z-score and are presented in **Table 7**  Top Upstream Regulators Associated with a Transmembrane Receptor by Z-ScoreTLR3IFNAR1TLR9TNFRSF1ATLR4CD40CD2IL10RA
Genes (76): MEFV, TACC1, SPRR2B, STK24, ACKR2, CENPF, RANBP1, IKBKB, S100A8, RPS6KA4, KLK7, NAMPT, PLOD1, JAML, LMO7, BZW2, ANXA1, KTN1, TJP1, KRT16, IL36RN, LCN2, GBP5, CRABP2, SETDB2, TWF1, RNF8, TMPO, STAG2, CLEC7A, CCNB1, C1QBP, CSNK1A1, CDC25A, TNIP3, BIRC5, ANLN, KIF20B, CDH3, CLU, SPRR2A, HLA-DPA1, CALD1, DSC2, CXCL8, NPM1, CTNND1, SPRR1A, SPRR1B, OAS2, HMGB3, CCNA2, PPP2R2D, S100A9, ADAR, S100A12, SPRR2D, BZW1, PPME1, PPP1CC, KRT17, CHMP5, OASL, SP100, IL36A, IFI16, KIF2C, PTTG1, IL36G, RPL34, PTPN22, S100A7, SPRR2F, FLOT1, HSP90AB1, POLR3F

Column: ptt-11-133.nxml--Upstream_Regulator
Genes (8): IL10RA, CD2, TLR3, TLR4, CD40, IFNAR1, TLR9, TNFRSF1A
